Paper: PMC12072580
Gene lists read by software from the paper's tables and supplementary files (Rummagene). Names were converted to human gene symbols, whatever the organism studied; row order is not kept.

Column: jcm-14-03000.nxml-Table_1-Gene
Genes (7): ATRX, BRAF, CABLES1, TP53, USP11, USP4, USP8
